Paper: PMC3090768
Source: Rummagene, which extracts columns of genes from supplementary tables. Genes are given as human symbols even where the study used another organism, and not in the table's order.

Column: JT2011-808967.nxml--Symbol
Caption: of cells challenged as indicated previously was performed using the RT2 qPCR Primer Assays (**Table 2**)  Relative expression, via conventional RT-PCR analysis, of genes involved with cellular stress and toxicity in cells challenged with 0.25 mM PQ for 4 h following pretreatment with control on NAC-, L-NAC- or EL-containing media. Fold change is expressed relative to the respective untreated time control using the housekeeping gene RPL13A. n = 3 independent experiments performed in triplicateNAC + PQIL8MAPK3JUNMAPK8TGFB1FOSMAPK14IL10IL1BNFKBIACYP1A1IL1ATNFSOD1CAT
Genes (15): SOD1, IL10, JUN, TGFB1, MAPK14, MAPK3, CXCL8, CAT, IL1A, NFKBIA, IL1B, FOS, TNF, MAPK8, CYP1A1
